Paper: PMC5062081
Source: Rummagene, which extracts columns of genes from supplementary tables. Genes are given as human symbols even where the study used another organism, and not in the table's order.

Column: srep34651.nxml--Gene
Caption: TAD boundaries and mis-regulate gene expression (black dots in Fig. 2e, top 20 in **Table 1**)  Top 20 diseases whose associated CRs are predicted to affect TADCRYBB2GMDS-AS1APOL4CLDN5INADLAHSA1KRT39RGS14RFX4GTF2IRD2MIR1243GJA9-MYCBPDDX41ATL2IHHWNT6EPHA4DGCR6TXNRD2TTC3-AS1
Genes (16): AHSA1 APOL4 ATL2 CLDN5 CRYBB2 DDX41 DGCR6 EPHA4 GTF2IRD2 IHH KRT39 PATJ RFX4 RGS14 TXNRD2 WNT6
